Paper: PMC12209979
Source: Rummagene, which extracts columns of genes from supplementary tables. Genes are given as human symbols even where the study used another organism, and not in the table's order.

Column: main.nxml-Table_2-GeneA
Genes (7): CCL3, CD244, CXCL10, IL10, IL2, IL6, TNF
